Source: Rummagene, which extracts columns of genes from supplementary tables. Genes are given as human symbols even where the study used another organism, and not in the table's order.

Genes (20): ABCA7, APOE, BIN1, CASS4, CD2AP, CD33, CELF1, CLU, CR1, EPHA1, FERMT2, INPP5D, MEF2C, MS4A6A, NME8, PICALM, PTK2B, SLC24A4, SORL1, ZCWPW1
Column: v1.xml-Table_1-Closestgene

Genes (27): ABCA7, APOC1, APOE, ARHGAP45, AURKA, BIN1, CD33, CR1, CSTF1, HLA-DQA1, HLA-DQB1, HLA-DRB1, MEF2C, MEPCE, MRPL58, MS4A6A, NECTIN2, NME8, PILRA, PILRB, PPP1R35, SCARA3, SPACDR, TAS2R60, TOMM40, TREML1, ZCWPW1
Column: v1.xml-Table_2-Gene

Paper: PMC4391343
